Paper: PMC11607416
Source: Rummagene, which extracts columns of genes from supplementary tables. Genes are given as human symbols even where the study used another organism, and not in the table's order.

Column: 41598_2024_81392_MOESM1_ESM.docx-0-Gene
Genes (43): ABCB1, AHCTF1, AHCYL2, AHNAK, APAF1, ARHGEF10L, ARID2, BAZ1A, BLTP1, CIC, CTCF, CTNNA2, DNM2, FEV, FLT4, FN1, IKBKB, JAK3, KRAS, LEPROTL1, MAP1A, MAP2K4, MEF2A, MUC16, NCOR1, NCOR2, NT5C2, NUMA1, PIM1, PPM1D, PTPRT, RNF213, RUNX1, SETD1B, SMARCA4, SMC3, SMC4, SPTAN1, SVIL, TP53, TRRAP, TUBA1A, ZNF521
